Paper: PMC13800636
Source: Rummagene, which extracts columns of genes from supplementary tables. Genes are given as human symbols even where the study used another organism, and not in the table's order.

Column: v1.xml-Table_1-Gene
Genes (10): NFE2L2, CHGB, SOD1, SOD2, POLR2A, CELSR3, CAT, SYN1, RUNDC3A, BEX1
